Paper: PMC9597514 (part 1 of 3)
Source: Rummagene, which extracts columns of genes from supplementary tables. Genes are given as human symbols even where the study used another organism, and not in the table's order.

Column: mmc2.xlsx-diff_ORF7a_FC_2-Table_S1_Differential_expression_analysis_of_A549-ORF7a_vs_A549_cells_related_to_Figure_3_and_Figure_S2
Caption: are available in the NCBI BioProject database under accession number PRJNA841835. Additional Supplemental Items (**Tables S1**)  Table S1. Differential expression analysis of A549-ORF7a vs A549 cells, related to Figure 3 and Figure S2
Genes (970): A1BG A1CF ABAT ABCA1 ABCA12 ABCA4 ABCB1 ABCB6 ABCG1 ABCG2 ABLIM3 ACADL ACKR3 ACSS3 ACTL8 ACVRL1 ADAM12 ADAMTS12 ADAMTS16 ADAMTS9 ADCY1 ADGRD1 ADGRE2 ADGRF3 ADGRG1 ADGRG5 ADIPOR2 ADM2 ADPRH ADRB1 AGBL2 AGBL3 AGFG2 AGT AKAP17A AKAP19 AKR1C4 ALDOC ALKBH6 ALS2CL AMOTL1 ANGPTL4 ANK1 ANK3 ANKRD1 ANKRD2 ANKRD22 ANKRD30A ANKRD30B ANKRD33B ANKRD34A ANKRD61 ANO9 ANXA10 APBB1IP APOD AQP3 AQP7 ARHGAP31 ARHGAP8 ARHGDIB ARHGEF2 ARHGEF35 ARHGEF4 ARHGEF5 ARMCX1 ARRB1 ARSG ARSI ASB14 ASB4 ASNS ASPDH ATRNL1 AURKC B3GALNT1 B3GNT7 BAAT BACC1 BANP BATF2 BCAS1 BCL2L11 BCL6 BICDL1 BIN2 BMP2 BNC1 BNC2 BPIFB1 BRINP1 BTG2 C10orf90 C15orf62 C1GALT1C1L C1orf21 C2orf72 C3orf80 C4BPB C5 C5AR2 C6orf141 C8orf48 C9orf152 CA13 CA9 CACNA1D CACNG6 CACNG7 CADPS2 CALB2 CALHM2 CAMK2A CAMKK1 CAPN8 CARD14 CARMIL3 CASTOR1 CAVIN2 CAVIN3 CBLN2 CCDC178 CCDC181 CCDC198 CCDC87 CCL26 CCN4 CCNB3 CCNG2 CCSER1 CD163L1 CD24 CD7 CD82 CDH17 CDH19 CDH5 CDH6 CDH7 CDHR1 CDHR4 CDK14 CDKL5 CEACAM1 CEACAM5 CELF5 CEMIP CEND1 CES1 CFAP57 CFI CGN CGNL1 CHAC1 CHAD CHGA CHKB CHRD CHST6 CIDEC CIMAP3 CISH CLDN2 CLDN4 CLDN7 CLEC2D CLIC3 CLIC6 CLSTN2 CLSTN3 CLU CLVS1 CMPK2 CNR1 CNTNAP2 COL11A1 COL12A1 COL21A1 COL22A1 COL26A1 COL3A1 COL5A2 COL9A3 CORO6 COXFA4L3 CP CPN1 CPS1 CPT1B CPVL CRACDL CRACR2A CRACR2B CREB3L1 CREB5 CRISPLD1 CRTAC1 CSAG1 CSDC2 CSF1 CSF2RA CSMD3 CST1 CSTA CTNNA2 CTTNBP2 CX3CL1 CXCL1 CXCL12 CXCL8 CXCR4 CYP19A1 CYP1B1 CYP26A1 CYP27C1 CYP2F1 CYP4F3 CYP7B1 CYRIA DCAF11 DCAF12L2 DCDC2 DCLK1 DCP1B DDX3Y DENND2D DEPTOR DGKA DIO2 DIRAS3 DLC1 DLGAP1 DLL4 DMBX1 DNAI3 DNASE1 DOCK8 DOK6 DOK7 DPEP1 DPP4 DPYSL5 DRP2 DSCAML1 DSP DTX1 DUOX1 DUSP6 EBF3 EBF4 EDA2R EDIL3 EFEMP1 EFNB2 EGF EIF1AY ELN EMP1 EN1 ENPP4 EOMES EPAS1 EPB41L4A EPHA4 EPHB2 EPHB3 EPHB6 EPN3 ETNPPL ETS2 EVA1A EXPH5 F12 F13B F2 F2RL1 F7 FAAH FABP6 FAM110B FAM117A FAM133A FAM167A FAM167B FAM221A FAM227A FAM227B FAM43B FAM78A FAM86B1 FAM9B FBLN2 FBLN5 FBLN7 FBN1 FBXL7 FBXO2 FBXO27 FCGBP FCRLB FER1L6 FES FGB FGF12 FGF17 FGFBP1 FGFR2 FHL1 FILIP1 FKBP7 FLNB FLNC FLRT3 FMN1 FMO5 FOS FOXA3 FOXG1 FOXP1 FOXQ1 FOXS1 FRG1 FRMD3 FRRS1L FST FSTL4 FXYD7 G0S2 GABARAPL1 GABRA3 GABRA5 GABRE GABRQ GAL3ST1 GATA3 GATA5 GBP1 GCNT1 GDA GDF15 GDPD5 GGN GIPR GJB3 GJB4 GJD3 GLB1L3 GLDN GLI1 GLI3 GLIPR2 GNRH1 GPC6 GPR137C GPR162 GPR27 GPR37L1 GPRC5A GPX1 GPX2 GREB1 GRHL3 GRID1 GRID2 GRIK2 GSDMB GSN GSPT2 GSTM2 HACD4 HAP1 HCAR1 HDAC5 HEATR5A HES1 HES2 HES4 HES7 HEY2 HHIP HHIPL1 HHIPL2 HLF HMSD HOXB2 HOXB3 HOXB4 HOXC10 HOXC11 HOXC13 HPDL HS6ST2 HSPA2 HSPA6 HTR1B HTR1F HTRA3 HYAL1 ICAM1 ID2 ID4 IFFO1 IFIT1 IFIT2 IGDCC4 IGF2 IGFBP1 IGFBP3 IGFBP4 IGFN1 IGSF11 IL11 IL12A IL15 IL32 IL7R INAFM2 IRF8 IRX2 ISLR2 ITGA10 ITGA11 ITGA2B ITGAL ITGB2 ITGB3 ITGB6 ITGB8 ITGBL1 ITIH2 ITIH5 ITPKB ITPR2 JCAD JMJD7-PLA2G4B JPH1 JPH2 JUP KCNA2 KCNB1 KCNE4 KCNIP2 KCNIP3 KCNJ11 KCNJ16 KCNJ2 KCNJ6 KCNK15 KCNMB4 KCNN1 KCNN2 KCNN4 KCNQ5 KCTD14 KCTD16 KDM5D KHDC4 KHDRBS3 KIF17 KIF1A KIF21B KIRREL2 KLB KLHL3 KLHL30 KRT15 KRT4 KRT83 KRTAP4-1 KY LAD1 LAMA3 LAMB2 LAMB3 LANCL3 LCN12 LCN2 LDLRAD4 LENG8 LGR6 LHFPL4 LIMA1 LIPH LPAR5 LPCAT2 LPL LRAT LRG1 LRP1 LRRK2 LSM14A LTBP1 LYL1 LYNX1 LYPD1 MAF MAGEA12 MAGEA6 MAL2 MAN1A1 MAP2 MAP3K12 MARCHF1 MARK1 MATN3 MB MCC MCF2L MERTK METRNL MGAM MGAT3 MILR1 MMP14 MMP16 MMP2 MMP9 MN1 MORC4 MPP1 MRC2 MROH2A MSLN MST1 MT1A MT1F MTMR8 MUC1 MUC3A MUC5AC MYL9 MYO1A MYOCD MZB1 NALF1 NAPSA NCKAP5 NCMAP NCR3LG1 NEBL NEFL NEK10 NES NETO1 NHERF4 NIBAN1 NID2 NINJ2 NIPSNAP3B NKD1 NKX2-8 NLGN1 NLGN3 NLGN4Y NMU NOL12 NOMO3 NOS1 NOTCH3 NOX1 NOXA1 NPBWR1 NPHS1 NPNT NPY1R NPY2R NPY5R NR1D2 NR1H4 NR3C2 NRG4 NRXN3 NTAN1 NTF4 NTN1 NTRK3 NTS NUPR1 NYAP1 NYNRIN OASL OAZ3 ODAD1 OGDHL OGFOD2 OLFML2A OLFML3 OLR1 ONECUT1 OR51E1 OR51E2 OSBPL7 OTUB2 OVGP1 P2RX6 P4HA3 PABPC4L PALM2AKAP2 PALMD PALS2 PAQR7 PARM1 PARP8 PCDH1 PCDH10 PCDH17 PCDHA10 PCDHA12 PCDHAC1 PCDHGA1 PCDHGA5 PCDHGB5 PCDHGB6 PCK1 PCSK1 PDE10A PDE11A PDE1A PDE3A PDK4 PDLIM7 PFDN5 PGBD5 PGM5 PHF1 PHOSPHO1 PIANP PIEZO2 PIK3IP1 PILRB PIP5KL1 PITPNM3 PKD1L2 PLA1A PLA2R1 PLAAT2 PLAC8 PLBD1 PLCD4 PLCXD1 PLCXD3 PLEKHA4 PLEKHG4B PLEKHH2 PLIN4 PLPP7 PLSCR4 PLXNA2 PLXNA4 PLXNC1 PMEPA1 POU3F3 PPARGC1A PPEF1 PPL PPP1R14C PPP1R14D PPP2R2B PPP2R5B PRDX2 PRKCB PRKCG PRKCI PRODH PRODH2 PRR36 PRRT1B PRRT2 PRRX2 PRSS12 PRSS35 PRSS36 PRXL2B PSAPL1 PTAFR PTH1R PTHLH PTPRD PTPRG PTPRH PTPRN2 PTPRO PVRIG PXDNL PYCARD QPRT QRFPR RAB17 RAB26 RAB37 RAB39A RADX RAET1E RAET1G RAG1 RAP1GAP2 RAPGEF3 RAPGEF5 RASA4B RASAL1 RASGEF1A RASGRF2 RASGRP2 RASGRP3 RASL11A RBFOX3 RBP4 RCOR2 REEP1 RERG RFTN1 RGCC RGS2 RHBDL2 RHBG RHOD RIC3 RIMS2 RIPPLY3 RNASE1 RNF128 RNF144B RNF43 ROS1 RPS4Y1 RSPO3 RSRP1 RTN4RL2 RUNX1 RUNX2 RXFP4 S100A1 S100A2 SALL4 SAMD11 SAMD9 SAMD9L SAT1 SAXO4 SBK2 SCARA5 SCNN1B SDC2 SDK1 SDK2 SDR42E1 SEC14L2 SEC31B SECTM1 SEMA4G SERPINA5 SERPINB4 SERPINB7 SERPINB8 SERPINE1 SERPINI1 SESN3 SETBP1 SFRP4 SFRP5 SGCA SGSM3 SH2D5 SH3BP2 SH3PXD2A SH3TC2 SHH SHISAL1 SIX3 SKIC2 SLC13A2 SLC16A6 SLC16A7 SLC17A1 SLC17A3 SLC1A7 SLC22A15 SLC28A2 SLC43A1 SLC4A11 SLC52A1 SLC52A3 SLC5A5 SLC6A12 SLC6A15 SLC6A16 SLC7A2 SLC9A2 SLCO1B1 SLCO2B1 SLCO4C1 SLCO5A1 SLFN5 SLFNL1 SLITRK6 SMAGP SMOC1 SMPDL3B SNAP25 SNCG SNED1 SORBS2 SORL1 SOX13 SOX21 SOX9 SP8 SPARC SPDEF SPOCK3 SPON2 SPRED3 SPTBN4 SPTLC3 SPX SRGAP3 SSC5D SSPN ST6GALNAC1 ST6GALNAC3 STAG3 STON1 STRADA SULT1A1 SULT1C2 SUSD2 SYK SYNE4 SYNGR3 SYNGR4 SYNRG SYT1 SYT17 SYT6 SYT9 TBC1D2 TBC1D3D TBC1D3L TCP11L2 TDRD1 TDRD5 TENM3 TEX15 TF TFCP2L1 TGFBR3 TIGAR TIGD7 TINCR TJP2 TJP3 TLL1 TLR4 TM4SF4 TMEM130 TMEM139 TMEM154 TMEM158 TMEM163 TMEM171 TMEM215 TMEM233 TMEM37 TMEM45B TMEM47 TMPRSS6 TMSB4Y TMT1A TNC TNFAIP6 TNFRSF10C TNFSF10 TNIK TNNC1 TOGARAM2 TOMM5 TOX TP53I11 TP53INP1 TRABD2B TRIB2 TRIM22 TRPM2 TRPM8 TRPS1 TSPAN1 TSPAN7 TSPAN8 TSPYL2 TUBAL3 TYMP UGT1A1 UGT1A6 UGT1A7 UGT1A9 UGT2B7 UGT8 UNC5D UPK1B UPK3B USH1C USP9Y UTY VAMP1 VAMP8 VCAN VEGFC VEPH1 VGF VIL1 VSIG1 VTCN1 VTN VWA5A WDR88 WNT5A WNT9A XKRX YPEL2 YPEL4 ZDHHC11B ZFC3H1 ZFHX2 ZFP14 ZFP3 ZFPM2 ZFY ZG16B ZHX2 ZNF10 ZNF214 ZNF221 ZNF229 ZNF233 ZNF234 ZNF256 ZNF264 ZNF28 ZNF304 ZNF345 ZNF354C ZNF418 ZNF420 ZNF467 ZNF468 ZNF525 ZNF529 ZNF547 ZNF570 ZNF585A ZNF585B ZNF594 ZNF599 ZNF600 ZNF606 ZNF608 ZNF616 ZNF649 ZNF700 ZNF701 ZNF738 ZNF772 ZNF790 ZNF793 ZNF813 ZNF814 ZNF836 ZNF850 ZNF880 ZSCAN18

Column: mmc2.xlsx-diff_ORF7a_FC_2-Unnamed_11
Genes (971): A1BG A1CF ABAT ABCA1 ABCA12 ABCA4 ABCB1 ABCB6 ABCG1 ABCG2 ABLIM3 ACADL ACKR3 ACSS3 ACTL8 ACVRL1 ADAM12 ADAMTS12 ADAMTS16 ADAMTS9 ADCY1 ADGRD1 ADGRE2 ADGRF3 ADGRG1 ADGRG5 ADIPOR2 ADM2 ADPRH ADRB1 AGBL2 AGBL3 AGFG2 AGT AKAP17A AKAP19 AKR1C4 ALDOC ALKBH6 ALS2CL AMOTL1 ANGPTL4 ANK1 ANK3 ANKRD1 ANKRD2 ANKRD22 ANKRD30A ANKRD30B ANKRD33B ANKRD34A ANKRD61 ANO9 ANXA10 APBB1IP APOD AQP3 AQP7 ARHGAP31 ARHGAP8 ARHGDIB ARHGEF2 ARHGEF35 ARHGEF4 ARHGEF5 ARMCX1 ARRB1 ARSG ARSI ASB14 ASB4 ASNS ASPDH ATRNL1 AURKC B3GALNT1 B3GNT7 BAAT BACC1 BANP BATF2 BCAS1 BCL2L11 BCL6 BICDL1 BIN2 BMP2 BNC1 BNC2 BPIFB1 BRINP1 BTG2 C10orf90 C15orf62 C1GALT1C1L C1orf21 C2orf72 C3orf80 C4BPB C5 C5AR2 C6orf141 C8orf48 C9orf152 CA13 CA9 CACNA1D CACNG6 CACNG7 CADPS2 CALB2 CALHM2 CAMK2A CAMKK1 CAPN8 CARD14 CARMIL3 CASTOR1 CAVIN2 CAVIN3 CBLN2 CCDC178 CCDC181 CCDC198 CCDC87 CCL26 CCN4 CCNB3 CCNG2 CCSER1 CD163L1 CD24 CD7 CD82 CDH17 CDH19 CDH5 CDH6 CDH7 CDHR1 CDHR4 CDK14 CDKL5 CEACAM1 CEACAM5 CELF5 CEMIP CEND1 CES1 CFAP57 CFI CGN CGNL1 CHAC1 CHAD CHGA CHKB CHRD CHST6 CIDEC CIMAP3 CISH CLDN2 CLDN4 CLDN7 CLEC2D CLIC3 CLIC6 CLSTN2 CLSTN3 CLU CLVS1 CMPK2 CNR1 CNTNAP2 COL11A1 COL12A1 COL21A1 COL22A1 COL26A1 COL3A1 COL5A2 COL9A3 CORO6 COXFA4L3 CP CPN1 CPS1 CPT1B CPVL CRACDL CRACR2A CRACR2B CREB3L1 CREB5 CRISPLD1 CRTAC1 CSAG1 CSDC2 CSF1 CSF2RA CSMD3 CST1 CSTA CTNNA2 CTTNBP2 CX3CL1 CXCL1 CXCL12 CXCL8 CXCR4 CYP19A1 CYP1B1 CYP26A1 CYP27C1 CYP2F1 CYP4F3 CYP7B1 CYRIA DCAF11 DCAF12L2 DCDC2 DCLK1 DCP1B DDX3Y DENND2D DEPTOR DGKA DIO2 DIRAS3 DLC1 DLGAP1 DLL4 DMBX1 DNAI3 DNASE1 DOCK8 DOK6 DOK7 DPEP1 DPP4 DPYSL5 DRP2 DSCAML1 DSP DTX1 DUOX1 DUSP6 EBF3 EBF4 EDA2R EDIL3 EFEMP1 EFNB2 EGF EIF1AY ELN EMP1 EN1 ENPP4 EOMES EPAS1 EPB41L4A EPHA4 EPHB2 EPHB3 EPHB6 EPN3 ETNPPL ETS2 EVA1A EXPH5 F12 F13B F2 F2RL1 F7 FAAH FABP6 FAM110B FAM117A FAM133A FAM167A FAM167B FAM221A FAM227A FAM227B FAM43B FAM78A FAM86B1 FAM9B FBLN2 FBLN5 FBLN7 FBN1 FBXL7 FBXO2 FBXO27 FCGBP FCRLB FER1L6 FES FGB FGF12 FGF17 FGFBP1 FGFR2 FHL1 FILIP1 FKBP7 FLNB FLNC FLRT3 FMN1 FMO5 FOS FOXA3 FOXG1 FOXP1 FOXQ1 FOXS1 FRG1 FRMD3 FRRS1L FST FSTL4 FXYD7 G0S2 GABARAPL1 GABRA3 GABRA5 GABRE GABRQ GAL3ST1 GATA3 GATA5 GBP1 GCNT1 GDA GDF15 GDPD5 GGN GIPR GJB3 GJB4 GJD3 GLB1L3 GLDN GLI1 GLI3 GLIPR2 GNRH1 GPC6 GPR137C GPR162 GPR27 GPR37L1 GPRC5A GPX1 GPX2 GREB1 GRHL3 GRID1 GRID2 GRIK2 GSDMB GSN GSPT2 GSTM2 HACD4 HAP1 HCAR1 HDAC5 HEATR5A HES1 HES2 HES4 HES7 HEY2 HHIP HHIPL1 HHIPL2 HLF HMSD HOXB2 HOXB3 HOXB4 HOXC10 HOXC11 HOXC13 HPDL HS6ST2 HSPA2 HSPA6 HTR1B HTR1F HTRA3 HYAL1 ICAM1 ID2 ID4 IFFO1 IFIT1 IFIT2 IGDCC4 IGF2 IGFBP1 IGFBP3 IGFBP4 IGFN1 IGSF11 IL11 IL12A IL15 IL32 IL7R INAFM2 IRF8 IRX2 ISLR2 ITGA10 ITGA11 ITGA2B ITGAL ITGB2 ITGB3 ITGB6 ITGB8 ITGBL1 ITIH2 ITIH5 ITPKB ITPR2 JCAD JMJD7-PLA2G4B JPH1 JPH2 JUP KCNA2 KCNB1 KCNE4 KCNIP2 KCNIP3 KCNJ11 KCNJ16 KCNJ2 KCNJ6 KCNK15 KCNMB4 KCNN1 KCNN2 KCNN4 KCNQ5 KCTD14 KCTD16 KDM5D KHDC4 KHDRBS3 KIF17 KIF1A KIF21B KIRREL2 KLB KLHL3 KLHL30 KRT15 KRT4 KRT83 KRTAP4-1 KY LAD1 LAMA3 LAMB2 LAMB3 LANCL3 LCN12 LCN2 LDLRAD4 LENG8 LGR6 LHFPL4 LIMA1 LIPH LPAR5 LPCAT2 LPL LRAT LRG1 LRP1 LRRK2 LSM14A LTBP1 LYL1 LYNX1 LYPD1 MAF MAGEA12 MAGEA6 MAL2 MAN1A1 MAP2 MAP3K12 MARCHF1 MARK1 MATN3 MB MCC MCF2L MERTK METRNL MGAM MGAT3 MILR1 MMP14 MMP16 MMP2 MMP9 MN1 MORC4 MPP1 MRC2 MROH2A MSLN MST1 MT1A MT1F MTMR8 MUC1 MUC3A MUC5AC MYL9 MYO18A MYO1A MYOCD MZB1 NALF1 NAPSA NCKAP5 NCMAP NCR3LG1 NEBL NEFL NEK10 NES NETO1 NHERF4 NIBAN1 NID2 NINJ2 NIPSNAP3B NKD1 NKX2-8 NLGN1 NLGN3 NLGN4Y NMU NOL12 NOMO3 NOS1 NOTCH3 NOX1 NOXA1 NPBWR1 NPHS1 NPNT NPY1R NPY2R NPY5R NR1D2 NR1H4 NR3C2 NRG4 NRXN3 NTAN1 NTF4 NTN1 NTRK3 NTS NUPR1 NYAP1 NYNRIN OASL OAZ3 ODAD1 OGDHL OGFOD2 OLFML2A OLFML3 OLR1 ONECUT1 OR51E1 OR51E2 OSBPL7 OTUB2 OVGP1 P2RX6 P4HA3 PABPC4L PALM2AKAP2 PALMD PAQR7 PARM1 PARP8 PCDH1 PCDH10 PCDH17 PCDHA10 PCDHA12 PCDHAC1 PCDHGA1 PCDHGA5 PCDHGB5 PCDHGB6 PCK1 PCSK1 PDE10A PDE11A PDE1A PDE3A PDK4 PDLIM7 PFDN5 PGBD5 PGM5 PHF1 PHOSPHO1 PIANP PIEZO2 PIK3IP1 PILRB PIP5KL1 PITPNM3 PKD1L2 PLA1A PLA2R1 PLAAT2 PLAC8 PLBD1 PLCD4 PLCXD1 PLCXD3 PLEKHA4 PLEKHG4B PLEKHH2 PLIN4 PLPP7 PLSCR4 PLXNA2 PLXNA4 PLXNC1 PMEPA1 POU3F3 PPARGC1A PPEF1 PPL PPP1R14C PPP1R14D PPP2R2B PPP2R5B PRDX2 PRKCB PRKCG PRKCI PRODH PRODH2 PRR36 PRRT1B PRRT2 PRRX2 PRSS12 PRSS35 PRSS36 PRXL2B PSAPL1 PTAFR PTH1R PTHLH PTPRD PTPRG PTPRH PTPRN2 PTPRO PVRIG PXDNL PYCARD QPRT QRFPR RAB17 RAB26 RAB37 RAB39A RADX RAET1E RAET1G RAG1 RAP1GAP2 RAPGEF3 RAPGEF5 RASA4B RASAL1 RASGEF1A RASGRF2 RASGRP2 RASGRP3 RASL11A RBFOX3 RBP4 RCOR2 REEP1 RERG RFTN1 RGCC RGS2 RHBDL2 RHBG RHOD RIC3 RIMS2 RIPPLY3 RNASE1 RNF128 RNF144B RNF43 ROS1 RPS4Y1 RSPO3 RSRP1 RTN4RL2 RUNX1 RUNX2 RXFP4 S100A1 S100A2 SALL4 SAMD11 SAMD9 SAMD9L SAT1 SAXO4 SBK2 SCARA5 SCNN1B SDC2 SDK1 SDK2 SDR42E1 SEC14L2 SEC31B SECTM1 SEMA4G SERPINA5 SERPINB4 SERPINB7 SERPINB8 SERPINE1 SERPINI1 SESN3 SETBP1 SFRP4 SFRP5 SGCA SGSM3 SH2D5 SH3BP2 SH3PXD2A SH3TC2 SHH SHISAL1 SIX3 SKIC2 SLC13A2 SLC16A6 SLC16A7 SLC17A1 SLC17A3 SLC1A7 SLC22A15 SLC28A2 SLC43A1 SLC4A11 SLC52A1 SLC52A3 SLC5A5 SLC6A12 SLC6A15 SLC6A16 SLC7A2 SLC9A2 SLCO1B1 SLCO2B1 SLCO4C1 SLCO5A1 SLFN5 SLFNL1 SLITRK6 SMAGP SMOC1 SMPDL3B SNAP25 SNCG SNED1 SORBS2 SORL1 SOX13 SOX21 SOX9 SP8 SPARC SPDEF SPOCK3 SPON2 SPRED3 SPTBN4 SPTLC3 SPX SRGAP3 SSC5D SSPN ST6GALNAC1 ST6GALNAC3 STAG3 STON1 STRADA SULT1A1 SULT1C2 SUSD2 SYK SYNE4 SYNGR3 SYNGR4 SYNRG SYT1 SYT17 SYT6 SYT9 TBC1D2 TBC1D3D TBC1D3L TCP11L2 TDRD1 TDRD5 TENM3 TEX15 TF TFCP2L1 TGFBR3 TIGAR TIGD7 TINCR TJP2 TJP3 TLL1 TLR4 TM4SF4 TMEM130 TMEM139 TMEM154 TMEM158 TMEM163 TMEM171 TMEM215 TMEM233 TMEM37 TMEM45B TMEM47 TMPRSS6 TMSB4Y TMT1A TNC TNFAIP6 TNFRSF10C TNFSF10 TNIK TNNC1 TOGARAM2 TOMM5 TOX TP53I11 TP53INP1 TRABD2B TRIB2 TRIM22 TRPM2 TRPM8 TRPS1 TSPAN1 TSPAN7 TSPAN8 TSPYL2 TUBAL3 TYMP UGT1A1 UGT1A3 UGT1A6 UGT1A7 UGT1A9 UGT2B7 UGT8 UNC5D UPK1B UPK3B USH1C USP9Y UTY VAMP1 VAMP8 VCAN VEGFC VEPH1 VGF VIL1 VSIG1 VTCN1 VTN VWA5A WDR88 WNT5A WNT9A XKRX YPEL2 YPEL4 ZDHHC11B ZFC3H1 ZFHX2 ZFP14 ZFP3 ZFPM2 ZFY ZG16B ZHX2 ZNF10 ZNF214 ZNF221 ZNF229 ZNF233 ZNF234 ZNF256 ZNF264 ZNF28 ZNF304 ZNF345 ZNF354C ZNF418 ZNF420 ZNF467 ZNF468 ZNF525 ZNF529 ZNF547 ZNF570 ZNF585A ZNF585B ZNF594 ZNF599 ZNF600 ZNF606 ZNF608 ZNF616 ZNF649 ZNF700 ZNF701 ZNF738 ZNF772 ZNF790 ZNF793 ZNF813 ZNF814 ZNF836 ZNF850 ZNF880 ZSCAN18

Column: mmc2.xlsx-UP_FC_2-Table_S1_Differential_expression_analysis_of_A549-ORF7a_vs_A549_cells_related_to_Figure_3_and_Figure_S2
Genes (335): A1CF ABCB1 ABLIM3 ACADL ACKR3 ACTL8 ADAM12 ADAMTS16 ADAMTS9 ADCY1 ADGRG1 ADGRG5 AGBL3 AGT AKR1C4 ANKRD22 ANKRD30A ANKRD30B ANXA10 APBB1IP ARSG ARSI ASB4 ATRNL1 BAAT BCL2L11 BMP2 BNC2 BRINP1 C10orf90 C1GALT1C1L C3orf80 C6orf141 C8orf48 CA13 CA9 CACNA1D CADPS2 CAMK2A CAMKK1 CBLN2 CCDC178 CCDC181 CCDC198 CCSER1 CD24 CDH6 CDK14 CEND1 CFI CHGA CIDEC CISH CLDN2 CLIC6 CLSTN2 CLSTN3 CLVS1 CMPK2 CNR1 CNTNAP2 COL11A1 CPS1 CPVL CREB5 CRISPLD1 CTNNA2 CTTNBP2 CXCL1 CXCL12 CXCL8 CYP7B1 CYRIA DCAF11 DCDC2 DCLK1 DCP1B DLC1 DMBX1 DOCK8 DOK6 DPP4 DPYSL5 EBF3 EDIL3 EFNB2 EN1 EPAS1 EPHA4 EPHB2 EPHB6 ETNPPL ETS2 EVA1A F12 F13B F2 F2RL1 FABP6 FAM110B FAM167A FAM86B1 FAM9B FCRLB FES FGB FGF12 FGFR2 FKBP7 FOS FOXP1 FOXQ1 FOXS1 FRG1 FST FSTL4 GABRA5 GABRE GABRQ GAL3ST1 GBP1 GCNT1 GJD3 GLB1L3 GLI3 GLIPR2 GPC6 GPR27 GPX1 GRID1 GRID2 GRIK2 HES1 HES4 HEY2 HHIP HLF HMSD HPDL HS6ST2 ID2 IGFBP1 IGFBP3 IGFBP4 IGFN1 IL11 IL12A IL15 IL32 IL7R INAFM2 IRF8 IRX2 ISLR2 ITGB6 ITIH2 ITIH5 JPH1 KCNA2 KCNE4 KCNIP3 KCNJ16 KCNJ2 KCNJ6 KCNN2 KCNQ5 KHDRBS3 LAD1 LANCL3 LHFPL4 LPL LRAT LSM14A LTBP1 LYPD1 MAF MAL2 MAN1A1 MARK1 MCC METRNL MMP16 MN1 MORC4 MROH2A MT1A MT1F MUC5AC NALF1 NCKAP5 NCR3LG1 NEFL NEK10 NETO1 NKD1 NLGN1 NMU NPBWR1 NPNT NPY1R NPY5R NR1D2 NR1H4 NR3C2 NRXN3 NTAN1 NTRK3 NTS OGDHL OLFML3 ONECUT1 OR51E1 OR51E2 P4HA3 PABPC4L PALM2AKAP2 PALMD PALS2 PARP8 PCDH10 PCK1 PCSK1 PDE10A PDE3A PDK4 PDLIM7 PGBD5 PGM5 PIEZO2 PITPNM3 PMEPA1 POU3F3 PPARGC1A PPP1R14C PPP2R2B PRKCI PRODH2 PRSS12 PRXL2B PTHLH PTPRD PTPRG PTPRO PXDNL QRFPR RADX RAET1E RAET1G RAPGEF5 RASGRF2 RBP4 REEP1 RERG RFTN1 RGS2 RIMS2 RNF128 RNF43 ROS1 RSPO3 RTN4RL2 RUNX1 RUNX2 S100A2 SAMD11 SDC2 SDK1 SEC14L2 SERPINB4 SERPINB7 SERPINB8 SERPINE1 SFRP4 SGCA SHH SHISAL1 SLC16A6 SLC16A7 SLC17A1 SLC17A3 SLC43A1 SLC6A15 SLC7A2 SLCO1B1 SLCO5A1 SMOC1 SNAP25 SP8 SPOCK3 SPX ST6GALNAC3 SULT1C2 SYK SYT6 SYT9 TBC1D2 TDRD1 TENM3 TEX15 TFCP2L1 TLL1 TLR4 TM4SF4 TMEM158 TMEM163 TMEM215 TMEM233 TMEM37 TMEM47 TNC TNFAIP6 TNIK TOMM5 TOX TRABD2B TRIB2 TRPS1 TSPAN7 TSPAN8 TYMP UGT1A1 UGT1A6 UGT1A7 UGT1A9 UGT2B7 UGT8 UNC5D USH1C VCAN VEGFC VGF WDR88 WNT5A ZHX2 ZNF608

Column: mmc2.xlsx-UP_FC_2-Unnamed_10
Genes (335): A1CF ABCB1 ABLIM3 ACADL ACKR3 ACTL8 ADAM12 ADAMTS16 ADAMTS9 ADCY1 ADGRG1 ADGRG5 AGBL3 AGT AKR1C4 ANKRD22 ANKRD30A ANKRD30B ANXA10 APBB1IP ARSG ARSI ASB4 ATRNL1 BAAT BCL2L11 BMP2 BNC2 BRINP1 C10orf90 C1GALT1C1L C3orf80 C6orf141 C8orf48 CA13 CA9 CACNA1D CADPS2 CAMK2A CAMKK1 CBLN2 CCDC178 CCDC181 CCDC198 CCSER1 CD24 CDH6 CDK14 CEND1 CFI CHGA CIDEC CISH CLDN2 CLIC6 CLSTN2 CLSTN3 CLVS1 CMPK2 CNR1 CNTNAP2 COL11A1 CPS1 CPVL CREB5 CRISPLD1 CTNNA2 CTTNBP2 CXCL1 CXCL12 CXCL8 CYP7B1 CYRIA DCAF11 DCDC2 DCLK1 DCP1B DLC1 DMBX1 DOCK8 DOK6 DPP4 DPYSL5 EBF3 EDIL3 EFNB2 EN1 EPAS1 EPHA4 EPHB2 EPHB6 ETNPPL ETS2 EVA1A F12 F13B F2 F2RL1 FABP6 FAM110B FAM167A FAM86B1 FAM9B FCRLB FES FGB FGF12 FGFR2 FKBP7 FOS FOXP1 FOXQ1 FOXS1 FRG1 FST FSTL4 GABRA5 GABRE GABRQ GAL3ST1 GBP1 GCNT1 GJD3 GLB1L3 GLI3 GLIPR2 GPC6 GPR27 GPX1 GRID1 GRID2 GRIK2 HES1 HES4 HEY2 HHIP HLF HMSD HPDL HS6ST2 ID2 IGFBP1 IGFBP3 IGFBP4 IGFN1 IL11 IL12A IL15 IL32 IL7R INAFM2 IRF8 IRX2 ISLR2 ITGB6 ITIH2 ITIH5 JPH1 KCNA2 KCNE4 KCNIP3 KCNJ16 KCNJ2 KCNJ6 KCNN2 KCNQ5 KHDRBS3 LAD1 LANCL3 LHFPL4 LPL LRAT LSM14A LTBP1 LYPD1 MAF MAL2 MAN1A1 MARK1 MCC METRNL MMP16 MN1 MORC4 MROH2A MT1A MT1F MUC5AC NALF1 NCKAP5 NCR3LG1 NEFL NEK10 NETO1 NKD1 NLGN1 NMU NPBWR1 NPNT NPY1R NPY5R NR1D2 NR1H4 NR3C2 NRXN3 NTAN1 NTRK3 NTS OGDHL OLFML3 ONECUT1 OR51E1 OR51E2 P4HA3 PABPC4L PALM2AKAP2 PALMD PARP8 PCDH10 PCK1 PCSK1 PDE10A PDE3A PDK4 PDLIM7 PGBD5 PGM5 PIEZO2 PITPNM3 PMEPA1 POU3F3 PPARGC1A PPP1R14C PPP2R2B PRKCI PRODH2 PRSS12 PRXL2B PTHLH PTPRD PTPRG PTPRO PXDNL QRFPR RADX RAET1E RAET1G RAPGEF5 RASGRF2 RBP4 REEP1 RERG RFTN1 RGS2 RIMS2 RNF128 RNF43 ROS1 RSPO3 RTN4RL2 RUNX1 RUNX2 S100A2 SAMD11 SDC2 SDK1 SEC14L2 SERPINB4 SERPINB7 SERPINB8 SERPINE1 SFRP4 SGCA SHH SHISAL1 SLC16A6 SLC16A7 SLC17A1 SLC17A3 SLC43A1 SLC6A15 SLC7A2 SLCO1B1 SLCO5A1 SMOC1 SNAP25 SP8 SPOCK3 SPX ST6GALNAC3 SULT1C2 SYK SYT6 SYT9 TBC1D2 TDRD1 TENM3 TEX15 TFCP2L1 TLL1 TLR4 TM4SF4 TMEM158 TMEM163 TMEM215 TMEM233 TMEM37 TMEM47 TNC TNFAIP6 TNIK TOMM5 TOX TRABD2B TRIB2 TRPS1 TSPAN7 TSPAN8 TYMP UGT1A1 UGT1A3 UGT1A6 UGT1A7 UGT1A9 UGT2B7 UGT8 UNC5D USH1C VCAN VEGFC VGF WDR88 WNT5A ZHX2 ZNF608

Column: mmc2.xlsx-DOWN_FC_2-Table_S1_Differential_expression_analysis_of_A549-ORF7a_vs_A549_cells_related_to_Figure_3_and_Figure_S2
Genes (635): A1BG ABAT ABCA1 ABCA12 ABCA4 ABCB6 ABCG1 ABCG2 ACSS3 ACVRL1 ADAMTS12 ADGRD1 ADGRE2 ADGRF3 ADIPOR2 ADM2 ADPRH ADRB1 AGBL2 AGFG2 AKAP17A AKAP19 ALDOC ALKBH6 ALS2CL AMOTL1 ANGPTL4 ANK1 ANK3 ANKRD1 ANKRD2 ANKRD33B ANKRD34A ANKRD61 ANO9 APOD AQP3 AQP7 ARHGAP31 ARHGAP8 ARHGDIB ARHGEF2 ARHGEF35 ARHGEF4 ARHGEF5 ARMCX1 ARRB1 ASB14 ASNS ASPDH AURKC B3GALNT1 B3GNT7 BACC1 BANP BATF2 BCAS1 BCL6 BICDL1 BIN2 BNC1 BPIFB1 BTG2 C15orf62 C1orf21 C2orf72 C4BPB C5 C5AR2 C9orf152 CACNG6 CACNG7 CALB2 CALHM2 CAPN8 CARD14 CARMIL3 CASTOR1 CAVIN2 CAVIN3 CCDC87 CCL26 CCN4 CCNB3 CCNG2 CD163L1 CD7 CD82 CDH17 CDH19 CDH5 CDH7 CDHR1 CDHR4 CDKL5 CEACAM1 CEACAM5 CELF5 CEMIP CES1 CFAP57 CGN CGNL1 CHAC1 CHAD CHKB CHRD CHST6 CIMAP3 CLDN4 CLDN7 CLEC2D CLIC3 CLU COL12A1 COL21A1 COL22A1 COL26A1 COL3A1 COL5A2 COL9A3 CORO6 COXFA4L3 CP CPN1 CPT1B CRACDL CRACR2A CRACR2B CREB3L1 CRTAC1 CSAG1 CSDC2 CSF1 CSF2RA CSMD3 CST1 CSTA CX3CL1 CXCR4 CYP19A1 CYP1B1 CYP26A1 CYP27C1 CYP2F1 CYP4F3 DCAF12L2 DDX3Y DENND2D DEPTOR DGKA DIO2 DIRAS3 DLGAP1 DLL4 DNAI3 DNASE1 DOK7 DPEP1 DRP2 DSCAML1 DSP DTX1 DUOX1 DUSP6 EBF4 EDA2R EFEMP1 EGF EIF1AY ELN EMP1 ENPP4 EOMES EPB41L4A EPHB3 EPN3 EXPH5 F7 FAAH FAM117A FAM133A FAM167B FAM221A FAM227A FAM227B FAM43B FAM78A FBLN2 FBLN5 FBLN7 FBN1 FBXL7 FBXO2 FBXO27 FCGBP FER1L6 FGF17 FGFBP1 FHL1 FILIP1 FLNB FLNC FLRT3 FMN1 FMO5 FOXA3 FOXG1 FRMD3 FRRS1L FXYD7 G0S2 GABARAPL1 GABRA3 GATA3 GATA5 GDA GDF15 GDPD5 GGN GIPR GJB3 GJB4 GLDN GLI1 GNRH1 GPR137C GPR162 GPR37L1 GPRC5A GPX2 GREB1 GRHL3 GSDMB GSN GSPT2 GSTM2 HACD4 HAP1 HCAR1 HDAC5 HEATR5A HES2 HES7 HHIPL1 HHIPL2 HOXB2 HOXB3 HOXB4 HOXC10 HOXC11 HOXC13 HSPA2 HSPA6 HTR1B HTR1F HTRA3 HYAL1 ICAM1 ID4 IFFO1 IFIT1 IFIT2 IGDCC4 IGF2 IGSF11 ITGA10 ITGA11 ITGA2B ITGAL ITGB2 ITGB3 ITGB8 ITGBL1 ITPKB ITPR2 JCAD JMJD7-PLA2G4B JPH2 JUP KCNB1 KCNIP2 KCNJ11 KCNK15 KCNMB4 KCNN1 KCNN4 KCTD14 KCTD16 KDM5D KHDC4 KIF17 KIF1A KIF21B KIRREL2 KLB KLHL3 KLHL30 KRT15 KRT4 KRT83 KRTAP4-1 KY LAMA3 LAMB2 LAMB3 LCN12 LCN2 LDLRAD4 LENG8 LGR6 LIMA1 LIPH LPAR5 LPCAT2 LRG1 LRP1 LRRK2 LYL1 LYNX1 MAGEA12 MAGEA6 MAP2 MAP3K12 MARCHF1 MATN3 MB MCF2L MERTK MGAM MGAT3 MILR1 MMP14 MMP2 MMP9 MPP1 MRC2 MSLN MST1 MTMR8 MUC1 MUC3A MYL9 MYO1A MYOCD MZB1 NAPSA NCMAP NEBL NES NHERF4 NIBAN1 NID2 NINJ2 NIPSNAP3B NKX2-8 NLGN3 NLGN4Y NOL12 NOMO3 NOS1 NOTCH3 NOX1 NOXA1 NPHS1 NPY2R NRG4 NTF4 NTN1 NUPR1 NYAP1 NYNRIN OASL OAZ3 ODAD1 OGFOD2 OLFML2A OLR1 OSBPL7 OTUB2 OVGP1 P2RX6 PAQR7 PARM1 PCDH1 PCDH17 PCDHA10 PCDHA12 PCDHAC1 PCDHGA1 PCDHGA5 PCDHGB5 PCDHGB6 PDE11A PDE1A PFDN5 PHF1 PHOSPHO1 PIANP PIK3IP1 PILRB PIP5KL1 PKD1L2 PLA1A PLA2R1 PLAAT2 PLAC8 PLBD1 PLCD4 PLCXD1 PLCXD3 PLEKHA4 PLEKHG4B PLEKHH2 PLIN4 PLPP7 PLSCR4 PLXNA2 PLXNA4 PLXNC1 PPEF1 PPL PPP1R14D PPP2R5B PRDX2 PRKCB PRKCG PRODH PRR36 PRRT1B PRRT2 PRRX2 PRSS35 PRSS36 PSAPL1 PTAFR PTH1R PTPRH PTPRN2 PVRIG PYCARD QPRT RAB17 RAB26 RAB37 RAB39A RAG1 RAP1GAP2 RAPGEF3 RASA4B RASAL1 RASGEF1A RASGRP2 RASGRP3 RASL11A RBFOX3 RCOR2 RGCC RHBDL2 RHBG RHOD RIC3 RIPPLY3 RNASE1 RNF144B RPS4Y1 RSRP1 RXFP4 S100A1 SALL4 SAMD9 SAMD9L SAT1 SAXO4 SBK2 SCARA5 SCNN1B SDK2 SDR42E1 SEC31B SECTM1 SEMA4G SERPINA5 SERPINI1 SESN3 SETBP1 SFRP5 SGSM3 SH2D5 SH3BP2 SH3PXD2A SH3TC2 SIX3 SKIC2 SLC13A2 SLC1A7 SLC22A15 SLC28A2 SLC4A11 SLC52A1 SLC52A3 SLC5A5 SLC6A12 SLC6A16 SLC9A2 SLCO2B1 SLCO4C1 SLFN5 SLFNL1 SLITRK6 SMAGP SMPDL3B SNCG SNED1 SORBS2 SORL1 SOX13 SOX21 SOX9 SPARC SPDEF SPON2 SPRED3 SPTBN4 SPTLC3 SRGAP3 SSC5D SSPN ST6GALNAC1 STAG3 STON1 STRADA SULT1A1 SUSD2 SYNE4 SYNGR3 SYNGR4 SYNRG SYT1 SYT17 TBC1D3D TBC1D3L TCP11L2 TDRD5 TF TGFBR3 TIGAR TIGD7 TINCR TJP2 TJP3 TMEM130 TMEM139 TMEM154 TMEM171 TMEM45B TMPRSS6 TMSB4Y TMT1A TNFRSF10C TNFSF10 TNNC1 TOGARAM2 TP53I11 TP53INP1 TRIM22 TRPM2 TRPM8 TSPAN1 TSPYL2 TUBAL3 UPK1B UPK3B USP9Y UTY VAMP1 VAMP8 VEPH1 VIL1 VSIG1 VTCN1 VTN VWA5A WNT9A XKRX YPEL2 YPEL4 ZDHHC11B ZFC3H1 ZFHX2 ZFP14 ZFP3 ZFPM2 ZFY ZG16B ZNF10 ZNF214 ZNF221 ZNF229 ZNF233 ZNF234 ZNF256 ZNF264 ZNF28 ZNF304 ZNF345 ZNF354C ZNF418 ZNF420 ZNF467 ZNF468 ZNF525 ZNF529 ZNF547 ZNF570 ZNF585A ZNF585B ZNF594 ZNF599 ZNF600 ZNF606 ZNF616 ZNF649 ZNF700 ZNF701 ZNF738 ZNF772 ZNF790 ZNF793 ZNF813 ZNF814 ZNF836 ZNF850 ZNF880 ZSCAN18

Column: mmc2.xlsx-DOWN_FC_2-Unnamed_10
Genes (636): A1BG ABAT ABCA1 ABCA12 ABCA4 ABCB6 ABCG1 ABCG2 ACSS3 ACVRL1 ADAMTS12 ADGRD1 ADGRE2 ADGRF3 ADIPOR2 ADM2 ADPRH ADRB1 AGBL2 AGFG2 AKAP17A AKAP19 ALDOC ALKBH6 ALS2CL AMOTL1 ANGPTL4 ANK1 ANK3 ANKRD1 ANKRD2 ANKRD33B ANKRD34A ANKRD61 ANO9 APOD AQP3 AQP7 ARHGAP31 ARHGAP8 ARHGDIB ARHGEF2 ARHGEF35 ARHGEF4 ARHGEF5 ARMCX1 ARRB1 ASB14 ASNS ASPDH AURKC B3GALNT1 B3GNT7 BACC1 BANP BATF2 BCAS1 BCL6 BICDL1 BIN2 BNC1 BPIFB1 BTG2 C15orf62 C1orf21 C2orf72 C4BPB C5 C5AR2 C9orf152 CACNG6 CACNG7 CALB2 CALHM2 CAPN8 CARD14 CARMIL3 CASTOR1 CAVIN2 CAVIN3 CCDC87 CCL26 CCN4 CCNB3 CCNG2 CD163L1 CD7 CD82 CDH17 CDH19 CDH5 CDH7 CDHR1 CDHR4 CDKL5 CEACAM1 CEACAM5 CELF5 CEMIP CES1 CFAP57 CGN CGNL1 CHAC1 CHAD CHKB CHRD CHST6 CIMAP3 CLDN4 CLDN7 CLEC2D CLIC3 CLU COL12A1 COL21A1 COL22A1 COL26A1 COL3A1 COL5A2 COL9A3 CORO6 COXFA4L3 CP CPN1 CPT1B CRACDL CRACR2A CRACR2B CREB3L1 CRTAC1 CSAG1 CSDC2 CSF1 CSF2RA CSMD3 CST1 CSTA CX3CL1 CXCR4 CYP19A1 CYP1B1 CYP26A1 CYP27C1 CYP2F1 CYP4F3 DCAF12L2 DDX3Y DENND2D DEPTOR DGKA DIO2 DIRAS3 DLGAP1 DLL4 DNAI3 DNASE1 DOK7 DPEP1 DRP2 DSCAML1 DSP DTX1 DUOX1 DUSP6 EBF4 EDA2R EFEMP1 EGF EIF1AY ELN EMP1 ENPP4 EOMES EPB41L4A EPHB3 EPN3 EXPH5 F7 FAAH FAM117A FAM133A FAM167B FAM221A FAM227A FAM227B FAM43B FAM78A FBLN2 FBLN5 FBLN7 FBN1 FBXL7 FBXO2 FBXO27 FCGBP FER1L6 FGF17 FGFBP1 FHL1 FILIP1 FLNB FLNC FLRT3 FMN1 FMO5 FOXA3 FOXG1 FRMD3 FRRS1L FXYD7 G0S2 GABARAPL1 GABRA3 GATA3 GATA5 GDA GDF15 GDPD5 GGN GIPR GJB3 GJB4 GLDN GLI1 GNRH1 GPR137C GPR162 GPR37L1 GPRC5A GPX2 GREB1 GRHL3 GSDMB GSN GSPT2 GSTM2 HACD4 HAP1 HCAR1 HDAC5 HEATR5A HES2 HES7 HHIPL1 HHIPL2 HOXB2 HOXB3 HOXB4 HOXC10 HOXC11 HOXC13 HSPA2 HSPA6 HTR1B HTR1F HTRA3 HYAL1 ICAM1 ID4 IFFO1 IFIT1 IFIT2 IGDCC4 IGF2 IGSF11 ITGA10 ITGA11 ITGA2B ITGAL ITGB2 ITGB3 ITGB8 ITGBL1 ITPKB ITPR2 JCAD JMJD7-PLA2G4B JPH2 JUP KCNB1 KCNIP2 KCNJ11 KCNK15 KCNMB4 KCNN1 KCNN4 KCTD14 KCTD16 KDM5D KHDC4 KIF17 KIF1A KIF21B KIRREL2 KLB KLHL3 KLHL30 KRT15 KRT4 KRT83 KRTAP4-1 KY LAMA3 LAMB2 LAMB3 LCN12 LCN2 LDLRAD4 LENG8 LGR6 LIMA1 LIPH LPAR5 LPCAT2 LRG1 LRP1 LRRK2 LYL1 LYNX1 MAGEA12 MAGEA6 MAP2 MAP3K12 MARCHF1 MATN3 MB MCF2L MERTK MGAM MGAT3 MILR1 MMP14 MMP2 MMP9 MPP1 MRC2 MSLN MST1 MTMR8 MUC1 MUC3A MYL9 MYO18A MYO1A MYOCD MZB1 NAPSA NCMAP NEBL NES NHERF4 NIBAN1 NID2 NINJ2 NIPSNAP3B NKX2-8 NLGN3 NLGN4Y NOL12 NOMO3 NOS1 NOTCH3 NOX1 NOXA1 NPHS1 NPY2R NRG4 NTF4 NTN1 NUPR1 NYAP1 NYNRIN OASL OAZ3 ODAD1 OGFOD2 OLFML2A OLR1 OSBPL7 OTUB2 OVGP1 P2RX6 PAQR7 PARM1 PCDH1 PCDH17 PCDHA10 PCDHA12 PCDHAC1 PCDHGA1 PCDHGA5 PCDHGB5 PCDHGB6 PDE11A PDE1A PFDN5 PHF1 PHOSPHO1 PIANP PIK3IP1 PILRB PIP5KL1 PKD1L2 PLA1A PLA2R1 PLAAT2 PLAC8 PLBD1 PLCD4 PLCXD1 PLCXD3 PLEKHA4 PLEKHG4B PLEKHH2 PLIN4 PLPP7 PLSCR4 PLXNA2 PLXNA4 PLXNC1 PPEF1 PPL PPP1R14D PPP2R5B PRDX2 PRKCB PRKCG PRODH PRR36 PRRT1B PRRT2 PRRX2 PRSS35 PRSS36 PSAPL1 PTAFR PTH1R PTPRH PTPRN2 PVRIG PYCARD QPRT RAB17 RAB26 RAB37 RAB39A RAG1 RAP1GAP2 RAPGEF3 RASA4B RASAL1 RASGEF1A RASGRP2 RASGRP3 RASL11A RBFOX3 RCOR2 RGCC RHBDL2 RHBG RHOD RIC3 RIPPLY3 RNASE1 RNF144B RPS4Y1 RSRP1 RXFP4 S100A1 SALL4 SAMD9 SAMD9L SAT1 SAXO4 SBK2 SCARA5 SCNN1B SDK2 SDR42E1 SEC31B SECTM1 SEMA4G SERPINA5 SERPINI1 SESN3 SETBP1 SFRP5 SGSM3 SH2D5 SH3BP2 SH3PXD2A SH3TC2 SIX3 SKIC2 SLC13A2 SLC1A7 SLC22A15 SLC28A2 SLC4A11 SLC52A1 SLC52A3 SLC5A5 SLC6A12 SLC6A16 SLC9A2 SLCO2B1 SLCO4C1 SLFN5 SLFNL1 SLITRK6 SMAGP SMPDL3B SNCG SNED1 SORBS2 SORL1 SOX13 SOX21 SOX9 SPARC SPDEF SPON2 SPRED3 SPTBN4 SPTLC3 SRGAP3 SSC5D SSPN ST6GALNAC1 STAG3 STON1 STRADA SULT1A1 SUSD2 SYNE4 SYNGR3 SYNGR4 SYNRG SYT1 SYT17 TBC1D3D TBC1D3L TCP11L2 TDRD5 TF TGFBR3 TIGAR TIGD7 TINCR TJP2 TJP3 TMEM130 TMEM139 TMEM154 TMEM171 TMEM45B TMPRSS6 TMSB4Y TMT1A TNFRSF10C TNFSF10 TNNC1 TOGARAM2 TP53I11 TP53INP1 TRIM22 TRPM2 TRPM8 TSPAN1 TSPYL2 TUBAL3 UPK1B UPK3B USP9Y UTY VAMP1 VAMP8 VEPH1 VIL1 VSIG1 VTCN1 VTN VWA5A WNT9A XKRX YPEL2 YPEL4 ZDHHC11B ZFC3H1 ZFHX2 ZFP14 ZFP3 ZFPM2 ZFY ZG16B ZNF10 ZNF214 ZNF221 ZNF229 ZNF233 ZNF234 ZNF256 ZNF264 ZNF28 ZNF304 ZNF345 ZNF354C ZNF418 ZNF420 ZNF467 ZNF468 ZNF525 ZNF529 ZNF547 ZNF570 ZNF585A ZNF585B ZNF594 ZNF599 ZNF600 ZNF606 ZNF616 ZNF649 ZNF700 ZNF701 ZNF738 ZNF772 ZNF790 ZNF793 ZNF813 ZNF814 ZNF836 ZNF850 ZNF880 ZSCAN18
